Paper: PMC3654530
Source: Rummagene, which extracts columns of genes from supplementary tables. Genes are given as human symbols even where the study used another organism, and not in the table's order.

Column: v1.xml-Table_1-T_lymphocytes
Genes (11): CTLA4 CD44 SELL CD80 CD40LG CD69 CD8A CD86 CD28 CD4 ICOS
